Gene lists read by software from the paper's tables and supplementary files (Rummagene). Names were converted to human gene symbols, whatever the organism studied; row order is not kept.

Genes (5): AGT, F5, MTHFR, NOS3, PAPPA2
Column: v1.xml-Table_1-Gene_Symbol

Paper: PMC2855626
